Paper: PMC7689845
Source: Rummagene, which extracts columns of genes from supplementary tables. Genes are given as human symbols even where the study used another organism, and not in the table's order.

Column: JCB-121-4974.nxml--Biomarker_proteins; JCB-121-4974.nxml--Biomarker_protein
Caption: the U Discovery 5‐Plex RUO staining procedure, 37 which utilizes tyramide signal amplification (TSA). **2**  Protocol parameters for automated IF staining of biomarker panelsEGFRTTF‐1ALKCK7BRAF V600EMSH2CK20MSH6
Genes (5): EGFR, ALK, MSH6, MSH2, KRT7
